Source: Rummagene, which extracts columns of genes from supplementary tables. Genes are given as human symbols even where the study used another organism, and not in the table's order.

Genes (5): CDH5, GYS1, ICAM1, NOS3, VCAM1
Column: ADVS-13-e08517-s001.docx-0-qPCR_primers

Paper: PMC12866687
